Paper: PMC11489291
Source: Rummagene, which extracts columns of genes from supplementary tables. Genes are given as human symbols even where the study used another organism, and not in the table's order.

Column: 12282_2024_1615_MOESM1_ESM.docx-2-Gene
Genes (16): ATM, BARD1, BLM, BRCA1, BRCA2, BRIP1, CHEK2, FANCM, MLH1, MRE11, MSH6, NF1, PALB2, RAD51C, RAD51D, TP53

Column: 12282_2024_1615_MOESM3_ESM.xlsx-Table_S3-Unnamed_1
Genes (11): ATM, BARD1, BLM, BRIP1, CHEK2, FANCM, MLH1, MRE11, PALB2, RAD51C, RAD51D

Column: 12282_2024_1615_MOESM3_ESM.xlsx-Table_S3-Unnamed_10
Genes (13): BLM, BRCA1, BRCA2, BRIP1, CHEK2, FANCM, MRE11, MSH6, NF1, PALB2, RAD51C, RAD51D, TP53
